Gene lists read by software from the paper's tables and supplementary files (Rummagene). Names were converted to human gene symbols, whatever the organism studied; row order is not kept.

Genes (20): AKR1B1, AMIGO2, BUB3, CHST11, EGR1, FAM111B, IFFO1, NR5A2, SH3RF1, SHH, TEX14, YY2, ZFP69, ZFP69B, ZNF215, ZNF280C, ZNF730, ZNF878, ZNF888, ZNF93
Column: ADVS-11-2308690-s008.pdf-3-Gene

Paper: PMC11234461
